Paper: PMC10028955
Source: Rummagene, which extracts columns of genes from supplementary tables. Genes are given as human symbols even where the study used another organism, and not in the table's order.

Column: media-5.xlsx-Cellchat-Table_S5_Cellchat_analysis_based_on_cynomolgus_monkey_co-culture_scRNA-seq_data
Caption: LAMININ and COLLAGEN, mediated crosstalk between FTW-cyXENs and FTW-cyESCs (Figure 7C, Figure S6E and **Table S5**)
Genes (105): ADGRE5, AGRN, AGT, ALCAM, AMH, ANXA1, APLNR, APP, AVP, BMP10, BRD2, CALCR, CCK, CD226, CD274, CD34, CD46, CD6, CD96, CD99, CDH1, CDH5, CHDH, CRYGC, CSF3, CSPG4, EDA, EGF, ENHO, EPGN, ERBB2, ESAM, F11R, FLT3, FN1, GDNF, GHRH, GIPR, GRN, GUCA1A, HGF, IBSP, ICOS, IGF1, IL10, IL17A, IL1A, IL2, IL4, IL6, ITGB2, KIT, L1CAM, LCK, LHB, LIFR, LTA, MAG, MIF, MPZ, MSTN, NAMPT, NCAM1, NGF, NODAL, NPFF, NPNT, NPR1, NPR2, NPY, OCLN, OSTN, PDCD1LG2, PECAM1, PRL, PROS1, PSAP, PTH, PTN, PTPRM, QRFP, RELN, RNASE2, SCT, SELE, SELL, SEMA3B, SEMA3F, SPP1, THBS1, THY1, TIGIT, TNF, TNFRSF8, TNFRSF9, TNFSF10, TNFSF11, TNFSF12, TNFSF13B, UCN, VEGFA, VIP, VSIR, VTN, VWF
